Paper: PMC9297641 (part 42 of 92)
Source: Rummagene, which extracts columns of genes from supplementary tables. Genes are given as human symbols even where the study used another organism, and not in the table's order.

Column: 12920_2022_1306_MOESM3_ESM.xlsx-GO_gene_sets_used_in_the_GSEA-Unnamed_98
Caption: Additional file 3. GO and KEGG gene sets used in the GSEA
Genes (1399): SNX6, PRDM5, B3GNT4, PIM1, ATP2A3, FUT8, HDAC2, MAP2K1, NUCB1, HOXB6, TBP, TIAM1, SORBS2, PEX14, WDFY3, CC2D1A, FGF13, ACE2, CCND1, B3GALNT1, DGCR2, AXL, MCM4, NOC2L, SDHB, GLUL, SSTR2, PLCG2, CTDP1, RAP2B, NDP, SLC25A4, BUB3, AMN, LAMB2, ELOVL6, NF2, MAN1B1, SIRT4, RFT1, PINX1, LRRK2, NSD1, KEL, NPM1, ATP11C, STK11, CTDSPL2, PPM1E, SMARCAL1, PIK3CA, NFKB1, VPS13A, LRP12, GAD1, PMAIP1, PLN, LEF1, GJA10, SLC11A2, GBA1, FXN, SLC9A6, ZBTB20, ANXA6, MCEE, RPS15A, JUP, MRPS28, XCR1, EP300, SCNN1D, IL21, GAS6, SLC2A8, SLC13A4, SCG3, CUL3, NXN, OR5M3, PLA2G10, MAP1B, HSPA5, GLUD1, TEAD2, GATA1, AGRN, SRI, PSMA3, TFRC, CD81, RB1, UBE2L6, LDLR, RAD51, TRAF3IP2, NADK, NR0B1, NEFH, PAFAH1B1, SPATA22, ZNF580, FRAS1, COXFA4, BICD2, BMP6, USP10, PPIA, RCN3, BRCA1, PSMB6, DCHS1, NOTCH1, RFX3, BLM, CRX, ITGA4, AMMECR1, CCR2, WFS1, NONO, SRC, CHST3, DECR2, MYO1G, NPR2, ATF4, KIAA0319, TPP1, CFLAR, CCDC22, CCL7, MDK, NEUROD2, ARC, FBXL8, EIF2AK1, TUBA1A, RPL36AL, NDUFS8, PSMA2, TLK2, PAK2, MFNG, PSMD13, LMX1B, OXCT1, TYMS, UBC, IRAK1, PLCG1, CHRNB1, RBM10, GSS, ACTA2, PAIP2, GBE1, CDKN2B, TARDBP, ATP11B, HPD, RPL38, FLCN, FYN, BRF1, ESAM, IFNA16, IMPDH1, POLG, IFI16, IL7R, FBXW7, BRIP1, OR2W3, ABCG1, IFT54, SWAP70, NDUFB3, PSMD10, ATP6V0A1, NFASC, RHOG, SLC15A3, RAPGEF1, COBL, SCNN1B, AGTR2, HOXA5, CHD8, ITIH1, FBXW5, PSMC3IP, PIGK, AP3B1, RTN4R, YWHAG, USP1, GALC, COL11A2, ZGPAT, TRPV1, KCNAB2, SLC12A8, OBSCN, TAF4, VEGFA, KCNB1, TASP1, HRAS, SIL1, METTL3, PHF19, TRPV4, JAK1, USP7, DAG1, RAB3D, BFAR, SYT12, APEX1, HOXB4, SCN5A, TMEM67, NGFR, CAMK2D, PQBP1, LITAF, NCF1, PYGO2, CHMP6, ERCC3, ITGB3, EXT2, NOL6, ATF6, WWOX, RASAL1, DYNC2H1, PLXND1, RTEL1, VAV1, FFAR2, MAPK1, TNF, IL7, RPS3A, LEPR, SHOX2, PACSIN1, SLC45A3, AIP, RPL23A, IMPG2, RXRB, ATP6V1H, RPL27, ECEL1, RAP2A, CDC27, MGAT2, TBC1D20, GYPA, UPK3A, NAGA, ICAM1, RBM20, PHB1, UBE3B, PLK4, TLR2, PYCARD, BMPR2, SRGAP2, IRF7, RPS7, GTPBP8, ALG13, PRPF31, MAB21L1, HMGN3, TREM2, SHROOM4, TWIST2, CACNA1H, FANCE, IL5, MKS1, PACS2, ZC3H12A, MRPL44, DCLRE1B, LETM1, IL12A, GPR65, KIF11, TTC19, KIF1B, C21orf91, FGF17, PKD1, PLAU, COL2A1, PITX2, PSMD11, PML, MAP1A, SLC9A1, KLHL7, COL13A1, PDGFRB, KCNJ10, TWIST1, RHBDD3, CFH, SERPINA1, KPTN, HOMER2, MACF1, MGAT5, TP53, BCL2, F7, CLASP1, ADAMTS13, PRPS1, MDN1, FOSL1, TYSND1, MMAB, MBTPS2, SF3A2, RIPK2, AVP, PEX3, XRCC5, SFTPD, DYNLT1, USP9X, FKBP6, KIF2B, FXR2, ADIPOR1, CCRL2, HDAC1, UBE3A, PIK3CG, B4GALT7, UNC119, HEY2, HLA-C, QPRT, HLA-F, CORO1C, CASP8, IL2RG, PRX, MYOM1, FDPS, CAMK2N1, PDK1, RARG, PI3, SLC25A12, PSMC2, IFT88, TIAM2, ELMOD1, SYNJ1, GMPPB, PIK3CD, CAV3, IL11RA, NADSYN1, FDFT1, CNOT1, MYBPC3, PTK2, HOOK2, SUPT3H, DBNL, TGFBR2, KALRN, RAP2C, SLCO2A1, RPL19, PPP2CB, C4A, MRPL20, REXO2, ATP2B4, MDM2, OCRL, TGFB1I1, TSSK4, MCOLN1, JMJD1C, KIT, PGK1, NCOR2, CCL25, NTRK1, MAGEL2, GNA15, SPIB, THRA, KCNMB1, IGF1R, MAX, PSMB1, AURKB, GPRASP3, RNF31, KCNIP2, ATP7A, COL9A3, UBAP2, UBQLN2, MX1, SNRPF, HBB, IFI27, ERN1, LRP5, FZD9, KCTD13, SNRPD3, IFT172, HS6ST3, LNPEP, ERCC1, GJB3, INS, PPFIA1, PITX1, TRIM2, TRPV2, SLC25A24, RUNX1T1, APLN, KRAS, MVK, SPRED1, CCL2, MTF2, CCDC28B, CDK5R1, ERCC2, GRIA2, UMOD, GFPT1, MED12, KLK2, PIGS, RAD21, TRIM23, CCDC40, STX16, NNT, CD28, DERL3, CLTCL1, IGHMBP2, NOTCH2, HSD17B1, F2R, DCC, ALOXE3, IFNG, MOCOS, TNNT3, PSMD3, KMO, BTG2, RGS1, GRN, PRPF8, MDM4, PPP1R3D, LARS2, DND1, NIPBL, HMGB2, GNPTAB, PENK, PLOD1, CALM1, TAF12, CNOT6L, BIN1, TP53INP1, KDELR2, ZHX2, LATS1, S100A14, TACSTD2, TGFBRAP1, RPS20, FBXW8, LDB3, MRPL36, ZMYND8, GRIK2, MAOB, MCM5, GNRH1, MAN2A1, BDNF, SOD1, STAG2, HIP1, EBF3, NOLC1, GABPA, IL15, DZIP1L, IMPACT, KLF9, AQP1, TAF13, DNAJA4, NTNG1, RPS28, RAB34, CRTAM, ZDHHC2, USP8, MAML1, NDUFA1, MITF, KCNH2, KCNE1, VPS13B, DPYD, GPC1, GTF2H5, LMNA, SMG1, OR52B6, EXOSC3, EBP, PLCB1, FOXJ1, ELOVL1, EFNB1, SLPI, GSTP1, MAF, EPHA1, COG7, PCSK9, RAB20, RGR, PHF10, PHF12, PIF1, ORMDL3, PSEN1, SH3PXD2A, XPO1, RYK, SERPINI2, HLA-DRB1, INTS1, TFAP4, PTEN, SLC1A4, PUS7, RNASEH1, RASGRF1, ARHGAP22, PTPN11, TRNT1, ODC1, RCC2, RFNG, RFWD3, SLC30A10, KCNK9, AUTS2, EIF4ENIF1, OXSR1, SFRP1, PDE4B, RELN, ARHGDIG, SELE, TRPM4, RASA1, DVL3, IDE, PRNP, OSTM1, TMOD3, SRP9, SHANK3, IL1RAPL1, NR4A2, TNFRSF21, RAC1, NEK1, IL23A, CDT1, IGSF1, TSPAN7, PTPRO, HOXB1, PLAA, FBXL5, SYNE1, ADAM23, WIPI1, COQ9, ARG1, ZAP70, POFUT1, TNFRSF13C, MAPK8IP1, IVL, IFIT1, RAN, SMAD4, KRTAP5-11, PRKCD, F2RL1, COL12A1, FGA, TBX20, POMC, ZBTB11, SLC6A1, SLC8A1, INSR, CAV2, GABRD, QRSL1, NUMA1, PRKCG, LRP6, EPHA8, SMAD7, WAS, FLI1, TFDP2, BID, GATA4, SRF, PCDHB2, ANXA1, MYOZ1, CARD11, SRY, MRAP, RNF6, GOLGA5, CXCR4, NUDT16L1, CDKN2A, FBXL4, GREM1, MSH2, MECP2, SLC25A19, ITPR2, ABCB11, POLR2A, RET, CNOT3, SOCS1, DIRAS3, PAX8, RANGAP1, PHLDB2, PEX1, ALOX12, IRS2, ANTXR1, FCGR3A, PCBD1, ADCY6, RTN4, NFKBIA, DGAT2, NPPA, HADHA, SLC18A2, RAP1A, GSK3A, USP44, CEACAM1, GSTZ1, APOBEC3B, TMTC3, PINK1, PAXIP1, PLEKHG2, GDF5, RAB9A, MS4A1, STUB1, S100A1, ZFP36, SP3, MIB1, DPM3, CHRAC1, STX1A, MYH7, EPHX1, SMO, REEP1, EID3, RPL26, PAK3, ASGR2, RHBDF1, FGF1, TNIK, C9orf72, LIME1, CCL4, TRAM2, ITPR1, ZRANB3, DDHD1, CANT1, PHF23, MYH9, P2RY8, PPP2CA, NT5E, MEOX1, CAPN3, PDE2A, ITGAM, OR52D1, SHH, GPAM, RAI14, IL18, STIM1, COL1A1, TSC2, LIF, CRKL, AP4S1, FKBP14, ATP1A1, ENPP1, LIMK1, SRD5A1, INHBB, SCT, OTX2, NF1, SLC6A20, GCH1, ARL6IP1, FKBP4, MYOD1, PDE1A, BGN, SNTA1, KISS1, DKC1, WDR73, SLC6A13, SLIT2, WNT7A, NEUROG1, MAN1A1, BCORL1, SEC61A1, ARHGEF12, TERT, HIVEP2, CUBN, METTL4, SDCBP, LEP, PLXNA1, CHRNA10, PTPN22, EED, PF4V1, ABCD1, SLC5A6, SMURF1, CD2AP, TIMP1, RAB3GAP1, LRP1, LRIG2, HPS6, ARHGEF2, OPA1, HFE, ZMPSTE24, SIN3A, PAF1, NAP1L4, KCNQ1, THSD4, CREBBP, RXRA, ZBTB35, EHMT1, HCFC1, DYRK2, RPL37A, KIFC1, RPL34, APP, GPX1, ASAH1, GK, CCND2, SLC23A1, DNASE1L3, STAT5B, HECA, MKRN3, CEP135, IFT38, CNOT2, TUBA8, ARF6, HELLS, FOXP3, MADD, STAR, DPPA3, MYL2, FBXO5, RBM15B, ALX3, RHOA, TRAPPC2, GP1BA, TYRO3, PAK6, IL6, LMOD3, NUBPL, TFAP2A, ITM2B, DAP3, NEU1, JAK2, DNAI2, HPS1, CUL4B, FOXRED1, SDHC, NRAS, CHST6, SORL1, RABGEF1, BBS9, SLC26A2, ARFIP1, NCAPG2, CREB3L1, MAPK10, PPFIA4, ACSS2, KPNB1, ANXA3, HMGA2, AMIGO2, NTRK2, ATP6V1E1, DNM3, EXT1, CALM3, LGALS3, RPL5, FH, METTL5, DNMT3A, RBPJ, CAMTA1, MAP2K6, POLD4, RSRC1, RNF40, UGDH, BRCA2, TNC, LTF, SMARCAD1, DLD, NDUFB10, ITGAV, SREBF1, MED25, NDUFB7, SCYL2, PLSCR1, CLDN16, TREX1, CDC14A, PAK1, SLC6A8, CYP26B1, IFIH1, ALG8, SCYL1, IFT122, CD274, VDAC3, SIRT2, MTMR9, PDHX, GAL, TNNI3, LAMA5, B3GAT3, PEX10, PIGB, BAG5, CRIPT, DNMBP, DNAJC3, NHLH2, ATP1A4, PDE6D, NOG, U2AF1L4, SMN2, VPS11, TSLP, NOTCH4, NDUFV2, SPINT1, DYNC2LI1, PPP1R14A, UBE2D1, SMARCB1, CLTC, SNIP1, CAB39, OR52I1, GNA11, SLC25A11, ANXA11, MEF2C, PTAFR, PRKAG2, RBP1, SYNPO2, SUCLG1, RPS3, CD4, PARP10, WRN, OPN3, ZNF408, RHOBTB2, CDK5R2, FCGR2A, CABP4, NEK9, SCRIB, OVOL2, HMGCS1, HERPUD2, SNAP25, ASB3, SLC12A2, RTTN, LRRC8A, RPL11, PAFAH1B2, NEXN, PPP3CB, PPBP, SLC35H1, AJAP1, ANGPT1, GLA, TRAIP, TMSB4Y, TGDS, GTF2B, PABPC1, FANCD2, MAP2K7, VPS4B, IFT52, RERE, CHN1, LUZP1, TTN, MAP2K4, CNKSR2, TNFSF15, ATP13A2, APOC1, RPS6KB1, ZP3, ZNF615, DYNLRB1, CSTB, MED28, CRELD1, MR1, SRP54, FGF23, CLCN7, VAMP1, WNT2B, CDK5RAP3, NMT2, VANGL2, EPHB3, HYAL3, SH3KBP1, PIK3R2, VAC14, IDH1, SLC4A4, HIF1A, CHRNE, BARD1, XPR1, PTGES2, FNBP1, MTRR, ABCF1, RPL10A, KCND1, ESPL1, SERPINE2, DMXL2, PDE7A, RAB28, PURA, CASP2, CTBP1, GPI, CRTAP, TMEM70, ADAM19, FGFR3, IFT80, SFXN5, RAB13, SETD1A, GPM6A, PPP3CC, SCN10A, HLA-DQB2, ADAMTSL2, PRKCSH, FLT4, ADAM15, GRIA3, SH2B1, ZNRF3, PPP2R5C, CCNE2, NOBOX, PANK2, MECR, ITGB4, SEMA4A, ACTR10, MT1B, PHKG2, LAS1L, MUSK, FOXC1, PSMA6, PIPOX, BBS7, RRM1, FADD, GMNN, SLC38A5, WDR19, ZDHHC12, VCL, GNAO1, SLC9A3, SAFB2, TRIP13, IL4R, ARHGAP4, CHD4, FES, FANCL, TBC1D23, ARRB1, SLC39A13, EIF5A2, PDCD4, CHRNG, RPA1, PDGFRL, ARRB2, PNRC2, PIGR, CHMP2B, SLC25A36, NRXN2, RXRG, CCM2, TTLL7, PDIA3, AKT1, SRP14, HTRA2, CACNB3, EIF4G1, FHL2, DISC1, BAD, SCNN1A, ATP10A, MAPT, RAB11B, COL4A1, TARBP2, HOXD13, MUC5AC, PCYT1A, SYT11, PDE6H, GNAI1, MPP1, G6PC3, STOML2, SOCS5, INPP5F, DNAJC13, PSAP, GDPD1, NLE1, PTRH2, CPAP, TYROBP, SLC35D1, SLC27A1, WDR47, CEP57, HLA-DMB, CHRNA3, GRB10, TNRC6B, CEP290, CCR1, KIF7, AGPAT3, VAV2, BCL11B, ABCC6, NDEL1, PLK1, TLR4, TBL1XR1, ACTN2, PTPRN2, FZD5, MCFD2, KCNJ14, CNIH2, SYT7, FHOD1, GOLGA2, AGPAT4, PPM1A, MAN2B1, ALDH4A1, NPHP4, GPC3, FABP5, SLC2A3, L1CAM, EIF2AK3, GATA2, IFT57, NUS1, CIDEC, MAP3K11, PSMC1, EHD3, FTSJ1, FCN1, CBLB, ATP6V0C, NKX3-1, LYN, FASTKD2, XPO4, TPI1, NPPC, NUDT18, MARS2, EWSR1, GAS2L2, STK36, GABBR1, QDPR, RUFY3, ALKBH1, RAP1B, BCAS3, BLOC1S3, SLAMF7, STK10, CAT, IGF1, SUMO1, SAA1, FGD2, UBE2A, CACNA1D, RNF10, DVL1, AMACR, SIRT1, TIFAB, RAD9A, CYP51A1, ZDHHC8, MAPK8IP3, RNF128, CD96, PIK3CB, SLC10A7, RND1, WNT6, GGPS1, ACSL4, PIGN, PDE6B, ABCA5, MBD5, TNFSF10, SERPINB1, PORCN, LIN7B, SMC3, GM2A, ADAM9, EXPH5, ART4, SMARCC2, PDCD10, TMPRSS4, GPR68, ZNF207, SPAG1, CLCN4, PEX11B, GJB1, MMRN1, SYK, MYC, OGG1, HDAC8, PIGY, TERF2, NDFIP1, TGFBR1, ARSB, NUP160, NEFM, TNFRSF13B, ASL, IL27RA, NHERF1, HOXB3, RAB11FIP5, SETDB1, NUP98, BRSK1, ELK1, WT1, RPGR, CD99L2, YY1, JUND, TACR3, PDE8B, ATG4B, FAP, ANK3, TAL1, GTF2E2, TPR, SNRPB, PDE4D, KLHDC8B, PNPT1, TSFM, SNCA, ZDHHC4, DLAT, FKBP5, PPP1CB, RPS15, CNTNAP1, FLNA, HPGD, TBK1, RPS19, FZD2, MCM3AP, IL18R1, EPHB1, SMS, MMP21, OR13C9, SQSTM1, MTNR1B, PRKAR1A, IRF3, POLR3B, C1QBP, TESK1, RBX1, FECH, B4GALT5, VDAC1, MTM1, ATAD3A, P2RX2, PTPN1, PIK3C2A, RAC2, IFNA10, SPP1, MSC, BRAF, PSMB2, CALCR, TNFAIP3, FAT4, KIF20A, RYR3, CROCC, BCAN, FGF21, TAF1, RGL1, ERCC4, KRT15, AIFM1, PDPK1, MTFMT, PSMC5, PEX26, SMARCD1, PHF21A, FASLG, HSP90AB1, ABL1, ATF7IP, DDX49, HSD17B12, NMT1, PSMD9, MKKS, POLR1C, ROCK1, SLC5A2, SEMA6A, PPARG, PRKDC, CCL21, DHX37, PCSK1N, FKRP, TNFRSF1B, SSU72, SLC29A4, PAX2, TAS2R39, TEK, PGAM2, STAT2, CALM2, KIF4A, DHX29, RABL3, RBM8A, MAGOH, EMCN, CBL, NQO2, AP3B2, COL5A1, PIGC, HDLBP, PSMD7, EZH2, STXBP1, GSTO1

Column: 12920_2022_1306_MOESM3_ESM.xlsx-GO_gene_sets_used_in_the_GSEA-Unnamed_99
Caption: Additional file 3. GO and KEGG gene sets used in the GSEA
Genes (1361): PKD2, RPL13A, SFRP2, AIFM1, ATP2B1, SLC5A3, CASQ1, TRIB3, USP9X, BRCA2, RXRG, GRSF1, COG1, ABCC9, ECHDC2, BCL6, PDCD1, KNDC1, AKT1, TIAM1, GRIA3, MYBPC3, ARL13A, RING1, BNC2, DNAJA1, PMM2, ITGA5, PTCD1, NASP, ERCC4, CD36, TNKS2, ADAM9, TMEM106B, BDP1, TGFB1, SELL, SNAP29, MRPS18A, LMTK2, NF1, KLF4, LIN7C, KCTD15, EPOR, MMP1, RGS16, CPSF3, MFSD8, KBTBD2, CYCS, FDX1, ZSWIM6, TFB1M, FCN1, FBXW8, COG4, MAD2L2, FBXO7, CRTAM, ARHGDIA, VPS13D, OPTN, INSR, FZD3, SLC12A9, DNAJB9, TASP1, PNPLA8, HLA-B, ALG14, MOV10, BCCIP, PIGS, CCBE1, ZNF81, GOSR1, TP53, COX8A, GPI, STC1, PPIA, PRKCD, ITGB1, PEAR1, PANK2, PADI4, GNPTAB, RPL11, NR2F2, TMEM67, SEMA7A, RPS6KA6, HTR1A, VCP, NLRP3, EXT2, PORCN, CIITA, LTA4H, IFNA21, AJAP1, NOS1, RAB18, ABCB1, HCFC1, PACSIN1, CCDC22, GMFB, TMEM107, RPL24, POLR3A, IL4R, ITK, COL5A1, ASH1L, SLC8A1, DIP2A, DGCR2, PIM3, SLC30A10, HMGCL, GLDC, GSK3B, GATA2, ST8SIA3, RGPD1, BECN1, FASLG, SUV39H1, DDIT4, EXOSC4, MTA1, OTOR, MECP2, SMO, CD40, VDAC3, SOX8, OTUD1, MDFI, NIPBL, IGHMBP2, TRIP12, PPT1, SLC22A1, NPC1, RPS27A, NXT2, LINS1, ANG, SDHB, AMMECR1, PTPRC, PCYT1A, HSD3B7, TNFSF15, NTSR1, RPS29, IFT172, NDUFAF1, ANXA6, GTF2H5, WRN, COL17A1, PDE4B, SMARCB1, NMT2, NOTCH2, NF2, SAA1, AURKB, USP7, TRPC1, FAT4, CNTNAP1, FSCN3, TGFBR1, SLC9A7, ITIH4, SLC25A14, PER2, YTHDC1, ZFP36L2, CDKL5, TBX20, HMGB1, IDH1, GRN, TTC12, PTPN20, NDP, TBX6, MYF5, ISCU, NTRK1, WDR70, STXBP4, GTF2F1, ARF1, TUFM, PIK3C2A, TRNT1, NEDD4L, BTG2, POLE3, DNAJC3, PEX19, HYCC2, KCNJ13, TPI1, ATP1B4, BRIP1, CXCL6, SLIT2, RUFY3, REV3L, SLC12A2, KRTAP10-4, CD5, HCN1, TPT1, NFIX, PDGFRB, OR4C16, MYOC, ELN, NODAL, PRELP, BIRC6, HADHA, STT3A, MTRR, USP8, PLEKHA1, GFPT1, CLCN2, FABP5, FGFR4, MAP2K2, ABHD1, MX2, LRP10, TDRD7, C12orf57, PIK3CA, ANKH, TACR3, GCDH, MYH9, CD59, GPKOW, EHHADH, ESD, ZNF175, SLC35A2, TRAF1, CPLX1, FBF1, PDHA1, ABCC1, RNASEH2A, CA2, PAX1, SMARCAL1, SPRY4, ZNF207, MAD2L1, SCN1B, CCDC47, CHMP4C, PIGA, IGLL1, SNRPG, TWSG1, PLP1, CDK8, TRPV1, ATF3, AMFR, MAPK15, PRPS2, PYCR2, FOXM1, CXCL9, ITPR1, TTLL1, MAPK8, IL1B, C9orf72, PRKAR1B, SRP19, PRR5, SAFB, TNR, LEP, SPIB, RPS10, MAT2A, SPIRE1, STX18, TSPAN33, SH2D4A, COP1, MAPK1, ZNF493, GBA2, HSD17B3, MEIS1, ATP1A3, HCLS1, SERPINB9, ASTN2, MC1R, GBA1, RDH5, KYNU, TFG, PPP3CA, AMELY, HINT2, EDA, JMJD1C, GAS6, SLC13A3, TBL1XR1, TSGA10IP, D2HGDH, ELOVL6, RAB23, FKBP10, AGPAT4, FEZ1, TBCD, MARK3, KREMEN1, NUP85, CHD7, ARF4, ODC1, DIAPH1, KEAP1, XPNPEP2, SPTBN4, SOD1, EXOC4, APC, PHGDH, MAP2K1, ATXN1, DPH1, PYCARD, PSMC6, RPS4X, LDLRAP1, RNF31, LCK, WAC, FRAS1, GPC4, CENPM, CNOT1, SIPA1L3, COG7, NUP188, GRB2, MTBP, NCF1, NNT, NSD1, SDHA, RPS26, PLAUR, ITPR2, ENPP1, GBE1, TNFRSF13C, G6PD, CD14, ABCC6, ING4, TTR, PLEKHA3, DHRS3, PSMB2, ST3GAL4, HAP1, SMC3, SLC2A8, UBE2T, CRELD1, ABHD14B, MYOCD, NEUROD2, KLHL3, SCD, MCEMP1, PSMC2, GNAO1, TPR, PAFAH1B1, RPS6, FZD9, DMXL2, ZMPSTE24, OR52H1, FANCF, PRKCE, SMARCD1, GRIN2B, TCIRG1, PDE1C, SNIP1, BDNF, PIGH, PSMA3, MRPL34, TCOF1, PEX7, PLAU, ZDHHC22, GATAD2A, TRIO, ENPP2, MBNL1, KIF25, TRPV5, KNTC1, POR, KIF5B, DLL1, CCL5, GATM, NIN, FANCD2, LCAT, NDUFA7, IFNGR1, RPS20, TMCO1, PSMD11, VPS36, ATG5, CACNG8, PSMC3, CARD9, SH3GL2, PIGB, GRIK2, PMPCA, CCL8, IL33R, ZBTB7B, AIRE, LARP1, NDRG2, CBL, BMP7, P4HB, RBM10, PPARD, CPAP, YEATS2, RFXAP, MAPRE1, PSMB7, SPARC, KCNMB1, CA4, NTRK2, AQP3, AFF4, LRIG2, BUB3, ACTG1, GABPA, HNF4G, VPS37B, GNG2, PSAP, PRCP, ISG15, SCT, SDC3, AFAP1L2, WIPF1, PRKCZ, RAP1B, XYLT1, USP42, ATP1B1, POLD4, ARNT, SIRT2, IL6ST, SYT8, ADAMTSL2, CUL2, STXBP2, MPI, RUFY1, STK39, PGM1, CUL4B, CHD4, PCCA, LRBA, SLC61A1, PSMD4, RUNX2, NDUFV2, HSPG2, HERC2, MAPT, FOXRED1, COL1A2, PLS1, SRGAP1, PSMA1, KISS1R, ASCL1, GHRL, RAPGEF1, TSC2, MYO7A, TSEN54, RPA2, ACACA, PKD1L3, CACNA1A, TESC, KIF11, CAPN2, ARV1, L1CAM, ATP6AP1, B4GALT1, CIDEB, OGT, VEGFA, CNOT7, CCL3, PSPH, IL12A, NHERF1, ASNSD1, MYH3, UNG, GRHL1, UBE2D2, SIN3A, DES, STX11, ALDOB, ACD, FLCN, PHB1, ITGB1BP1, SLC34A3, SMS, FDFT1, BCL2L1, CASP9, TRAK1, HS6ST1, CEP76, SLC4A4, FYN, MDK, KCNJ1, MMP8, HSD17B8, SMN2, WNT9A, HIVEP2, CARD8, TAT, C1QBP, FHL3, NEFL, YY1, KLHL12, DCHS1, GSK3A, SSTR3, PLA2G4C, MIF, MUC6, COL13A1, RBMXL1, BBS4, ALG2, OR2T29, BIK, GRB14, COL11A2, ING2, CCND1, RAN, MESP2, PIK3CD, AGTR2, SRGAP2, RAD51, ACE2, SCNN1A, HMGA1, PTK2B, SSH3, ANAPC1, ARIH1, PPP2R1A, THBS1, SFPQ, RPL39, PIP, MTAP, MAN2B1, OPA1, FOXC2, CXCR4, FZD1, STK33, WNT7A, HMGA2, F5, RPS24, PGAP1, CLPP, MFHAS1, GPSM2, TTN, PIGK, UPF3B, FKRP, IRS2, ADAM21, PLK1, FGF2, CCL28, CREB3L2, CDKN1C, TIMM22, ARSB, SKI, TLE3, SAXO6, IDUA, MMAB, STX8, RFNG, NCOR1, ZC3HAV1, PLEKHN1, ING5, CTR9, TARDBP, RFC1, HLA-DMA, DDX28, COL9A2, ATP6V0A2, CXCL14, CTSC, SMAD4, WIPI1, WWC3, SNRPE, CUBN, RAC2, S100A8, PIK3R1, RBPJ, PSME1, DONSON, NOC2L, OBSL1, SAMD4A, FCHO1, FASN, BBS2, RERE, NAT10, SLC12A6, SLC25A12, GABBR1, MMP14, GOLT1B, COL7A1, PARN, STAR, CHN1, RYR1, TMIE, LETM1, PEA15, GNAI2, PRPF8, GNAS, DPM1, IFNA13, ITM2B, MCM8, PTDSS1, ARHGDIB, PRKAG2, PCDHAC2, PNPT1, PRDX1, PODXL, EED, GDAP1, RPL38, SIRT3, ACSL4, TRPM2, WAS, GIT1, DLX4, TGDS, STOX1, COG5, PAK1, FCER2, HSP90AB1, PKD1, MR1, TRPM4, KCNQ3, LDHAL6A, TAF4B, RPL5, NOX1, SOX10, SYT12, DNAH1, CERKL, APOBEC3F, SCMH1, CAMTA1, MAPK3, UBB, GOLPH3L, SMCHD1, GCM1, TGIF1, ATG16L1, NFKB1, BAD, REST, CARD11, FGF1, NEFH, PDGFA, EXOSC5, FANCM, CALM3, CTSK, RNF138, NEGR1, APTX, SHC1, CYP19A1, NDUFS1, NUP62, PPP3R1, TREX1, KIF14, PTN, PRKCG, SLC39A14, SMAD7, HAAO, PIGL, PRKACA, LPL, GUCA1C, CAPN5, SAV1, SLC23A2, STAT3, FBXL19, CALM2, FANCA, TBC1D22B, ATP2A2, FGB, HOXB2, WIPI2, SHH, FHL1, VAMP1, OPRM1, CENPE, ERGIC1, RTF1, OR51D1, PPP1R9A, KCNK1, PPP2CB, CNIH2, ZFYVE19, PARD3, TRAF6, TCL1A, VAMP8, BID, RCC2, PPFIA1, GPC1, MYO5B, TPM3, SPTA1, CASP8, CRBN, MAP3K7, STAT1, RAB11A, MYO18A, HUWE1, CHPF, P2RY12, HLA-DPA1, RIPK2, ALKBH8, SPRED1, DGKZ, GYPB, MAPK8IP3, SCNN1G, ATP1A1, GPR149, VEGFB, STUB1, DENND1A, CAV2, HOMER2, BRAF, PPP1CB, CWF19L1, FLNB, MAPKBP1, NSUN2, PSAT1, BRPF1, PSMF1, DPF2, CD33, SLC8A3, DNMT3A, CFI, ACBD5, KPNA2, EIF2AK3, OR5AR1, RAD51C, CKAP5, NOG, MORC2, FKBPL, ACTN2, LTBP4, CHMP2B, COL4A4, DTNBP1, XRCC1, CCDC66, RIT1, FZD6, TYRO3, AKAP8L, GSTO1, ARRB2, PYGM, PSMA7, SCTR, CD79A, ATP13A2, WDR73, CYFIP1, NR1D1, SCRIB, WWC1, ATP11B, TNIK, ITCH, CAV3, AHI1, PEX3, FSD1, HMGCS2, PDE8A, P2RY1, NEUROG1, NFYA, NUP153, KCND3, PEX14, HRAS, LMNA, JUP, VPS33B, DYNC1LI1, VPS4B, PDE3A, PTAFR, NOTCH1, CHRNG, MRPL22, TNF, YTHDF2, IMPDH1, GMPPB, ARL3, IGF1, NR0B1, ISG20, RAD54B, LRP1, RNASE2, SH2B1, ALX3, EVC2, CNOT8, LRRC8A, ODF2, DOCK8, KCNJ15, HCK, NFIB, DEFB124, RAP1A, ACTA2, RPL18, ERCC3, GMNN, AIP, WDR35, TPP1, FLT3LG, LRP6, ABCA5, INS, ATIC, FGA, BAX, RPL21, GNB1, FOXF1, ACTG2, BCL10, BMPR2, PPFIA3, HIP1R, ZDHHC12, DKC1, UBE3A, KCNN3, IFIT3, MED25, RAB33B, TAS2R43, GTF3C1, RAB38, NVL, PIGG, LYN, MND1, ZDHHC3, PTK6, SKAP1, GPC2, TLR9, MAP3K1, XPR1, CLDN11, CSPP1, MECR, POFUT1, SH3BP1, RAB11B, F11, HOXB9, SART3, LRRC32, TGM1, PLS3, NTNG2, EPHB4, ABCG8, NUP88, OCRL, THOC1, IFT52, MADD, PTPRO, BICD2, TCF20, PLD1, NUP107, IRF3, FKBP4, WASL, TAF2, DCN, GAPVD1, HOXA7, PTGFR, CREBBP, COMMD9, AZGP1, PTCH2, DYNC2H1, GATAD2B, ERC1, ATXN3, WEE1, APLP2, FFAR2, WDR1, OSTM1, HYAL2, PLA2G2A, ATP6AP2, SH3BP2, PEX16, TAC3, ARHGEF10, DYNC2LI1, SYT11, TNFSF9, DMRTB1, RNF170, TK2, GBX2, PPP2R5D, COPS2, ZNF41, RPS17, INPPL1, PML, SNX10, ARF3, IFT74, SNRPB2, CD46, CA13, CXXC1, PTPN1, CLCN7, ALKBH1, SLMAP, FAP, LEF1, EIF4G1, TNFRSF18, LZTR1, MT1E, MBD5, PPM1B, BAIAP3, PPP2CA, GAL, DRC2, TRAF7, CLDN17, ZBTB20, L2HGDH, CALM1, RNF14, RAF1, PLA2G6, JAM3, FASTKD3, MYSM1, GATA1, ERCC2, STXBP1, GM2A, COLQ, FBN1, PLEK, USP2, SLC25A24, SLC25A3, EPHX2, ERCC1, MATR3, HOXB5, EBP, ANTXR1, B3GALT2, PRKCA, ATP11C, STH, ZBTB16, TIMP2, KIF22, SEMA6B, TRIM33, SIX3, COMT, DOCK7, PKLR, NDUFB8, PSMB3, ANXA1, SUCLA2, ZIC2, TOR1A, POLR2B, FBXL3, NLRP1, PDE4D, SLC18A1, RPL10, GSN, ISL1, CYP26B1, SGSH, GRIA2, LMO4, ARID4A, TXNRD2, GATA4, EP300, HLA-DRB1, MYB, SPECC1, TLX2, EXT1, TLR4, SFRP1, ERCC6, MRPL49, C4A, CNKSR2, P2RX4, GABRA2, AQP1, MAP1LC3A, CNOT4, TREM2, FZD2, SOHLH2, TAF9, PSMD10, SEH1L, CDK5RAP3, SORCS3, GPR179, PRLR, KPTN, PIK3CB, SOCS5, GSTA2, YWHAG, STOML2, ACVR1, NDUFA1, ENTPD5, SGCA, CHD9, PACS2, RPL35A, CFLAR, ITPR3, SCN5A, RGS2, NDUFS4, TSC1, HSPA8, COL9A3, SSBP1, FREM2, ACTB, HSF1, BLOC1S2, F11R, DERL2, TNPO1, CLEC2A, BMAL1, MYCN, HAT1, BIN1, CUL1, IQCB1, CRTAP, MARVELD3, IL6, BRSK1, CABP4, ANK3, LASP1, VPS16, HSD17B4, HLA-G, PTK7, KIF20A, MEIS2, TNFRSF13B, CEP290, ARHGEF5, HOXB7, GATA3, TP53BP1, HBB, PROS1, PTEN, KPNA1, FOXE3, IL5RA, PLOD2, MKRN3, IL10, CNP, TMEM109, HMOX1, CAV1, TNFAIP3, ANKFY1, SLC13A5, EPHA8, CNOT3, COASY, NONO, FLII, OTX1, SREBF1, TRAIP, MDM2, EPX, TNNT1, PTPN12, DISC1, APP, HBA1, FANCG, PSMD8, KRAS, PIK3R2, SELP, COX10, NUS1, NDST2, FES, MED12, ENY2, VANGL2, TAF1A, UBE2N, TGFB3, IL2RB, DDX19A, ARG2, ZW10, HIPK2, CTHRC1, PSMD12, SAMD9L, PTBP1, SCN10A, SLFN11, HLA-DRA, DST, EBF3, PTK2, UGDH, CCL2, PSD4, RPL37, HES5, CASP3, CBX2, ARC, TMF1, RDX, PSMA4, PLA2G4A, RPS6KA5, KRTAP5-9, FOSL1, CHST7, JAG1, PIM1, COL11A1, TUBG1, PTPRN2, SLC25A19, CD247, ERBB2, GLA, ZYG11B, PPM1E, GJA5, CDC42, TRAPPC4, SLC25A1, RILP, RTN4, SRC, DGAT1, KCNN1, AVPR1A, ACAD9, KLHL9, PDK2, CXCL10, PARP10, NDUFS2, TFRC, SLC6A9, PIK3CG, CLCN4, SHANK3, GPR35, OFD1, ARX, OXTR, UBQLN1, EHMT1, PLXNA2, KLKB1, JPH3, CALB1, POU2AF1, MAP1B, ECHS1, COL6A1, FUT8, LIMK1, BAP1, GAMT, COBL, PRPF19, GPHRA, IGF1R, HYLS1, MTUS1, BGN, FSCN1, B3GAT3, PTPN11, GDF5, PRDM9, JUND, EPHB1, NUMA1, GSPT1, NCK1, FLT3, PRKCI, CEP135, CDH15, PIN1, HIF1A, NECAP2, FBXW7, KCNAB2
